Gene lists read by software from the paper's tables and supplementary files (Rummagene). Names were converted to human gene symbols, whatever the organism studied; row order is not kept.

Genes (235): A1BG, A1CF, A2M, A2ML1, A3GALT2, A4GALT, A4GNT, AAAS, AACS, AADAC, AADACL2, AASDH, ABCB7, ACSL1, ACTR6, ADCY4, ADGRB3, AK2, ALG10B, ALKAL2, AMT, ANAPC15, ANKH, AQP9, ARHGDIG, ARHGEF39, ARK2C, ARL6IP5, ARL8A, ARSG, ASTN2, ATG101, ATP5MK, ATXN3, BBS5, BCL2L15, C10orf90, C15orf61, C1QTNF4, C1orf35, C2orf15, C3AR1, C9orf85, CALM2, CAPN14, CARMIL3, CBY1, CCDC107, CCND1, CD177, CDH2, CDH3, CDKN2B, CDKN2C, CENPA, CITED1, CLCN4, CLDN16, CLIC2, CMC4, CNIH4, CNKSR1, COL28A1, COL5A1, COQ6, CPED1, CPT1A, CSMD3, CSTA, CSTF3, CTAGE6, CTSD, CYP2J2, DBF4B, DCP1B, DDX54, DNAAF10, DRAP1, DRC8, DUSP4, EFCAB11, EGR3, ENPP4, EPHA5, EPHB2, ERC2, ESRP2, EVI2A, FAM161A, FBXO45, FCSK, FIP1L1, FOXJ3, G0S2, GALNT2, GCSAM, GINS2, GLRB, GMFG, GNA11, GNAT2, GOLGA5, GOT1, GPR35, GSK3A, H2AC19, HMGB2, HNRNPAB, HSPG2, IFITM2, ING4, JRK, JSRP1, KCNJ15, KIF5B, LCN10, LDLR, LILRA5, LIM2, LIPN, LMX1A, LPAR6, LTO1, MAGOH, MCM7, MED7, MGST2, MMP17, MRPL40, MTOR, NDUFC1, NDUFV3, NPM1, NPNT, NPR3, NSA2, NTRK1, PABPN1L, PACS1, PADI2, PAQR3, PARG, PARK7, PCDHGA1, PCMT1, PCOLCE2, PDCD1, PDZD2, PEPD, PEX5L, PIGG, PLCG2, PMS1, POLA2, PPIAL4C, PPP1R15A, PSMC6, PSMD8, RAB39B, RARS2, RGCC, RGS2, RPL31, RPL34, RPL35, RPL35A, RPL37A, RPS11, RPS24, RPSA, RYR1, S100A12, S100A8, SBF1, SEPSECS, SF3B6, SHISA3, SHISAL2A, SLC1A7, SLC25A23, SLC39A14, SLC43A1, SLC67A1, SMIM8, SNRPB2, SNRPG, SPATC1L, SPICE1, SPOCD1, SPTBN1, SPTBN5, SRP9, STXBP2, SUGP2, SYCP2, TAF1L, TBC1D17, TEK, TENM1, THADA, THAP9, TIMM21, TLL2, TLN1, TLR5, TM4SF19, TMEM164, TMEM255A, TMEM256, TMPRSS9, TMUB1, TNS1, TOMM7, TPH2, TPT1, TRAPPC9, TRIB1, TRIM14, TRIM24, TRMT112, TUBB1, TYW2, UQCC6, USP30, VAMP8, VNN1, VPS37B, VSTM2A, WBP1, WDR89, WFIKKN1, YIPF1, ZNF433, ZNF687, ZNF99
Column: 12920_2020_808_MOESM5_ESM.xlsx-Ranked-Gene; 12920_2020_808_MOESM5_ESM.xlsx-Alphabetic-Gene
Caption: each were ranked by their presence on the 9 lists. The resulting list of 38**5**  Additional file 5. Discordant twins paired T-test 505 transcripts

Genes (30): ABCB5, CAPN1, CDKN1C, CLCN2, CLDN8, CLIC1, DUSP6, FAM162A, JRKL, LRRC47, LRRC70, MED6, MMP11, NDUFA1, PCDH9, PDZD4, PEX10, PPP1R9A, RNF170, RPL22, S100A4, SCAMP5, SLC1A3, SLC25A1, SLC26A2, SLC35E2B, SRD5A3, THAP3, VAMP3, WDR44
Column: 12920_2020_808_MOESM5_ESM.xlsx-Alphabetic-Case_Control
Caption: each were ranked by their presence on the 9 lists. The resulting list of 38**5**  Additional file 5. Discordant twins paired T-test 505 transcripts

Genes (63): ABCB5, ABCB7, ARK2C, CAPN1, CAPN14, CARMIL3, CCDC107, CCNC, CCND1, CCNL2, CDKN1C, CDKN2B, CDKN2C, CLCN2, CLCN4, CLDN16, CLDN8, CLIC1, CLIC2, DUSP4, DUSP6, FAM161A, FAM162A, GPR35, JRKL, LRRC47, LRRC70, MED6, MED7, MMP11, MMP17, MRPL14, MRPL40, MRPL49, NDUFA1, NDUFC1, NDUFV3, PARK7, PCDH9, PCDHGA1, PDZD2, PDZD4, PEX10, PEX5L, PPP1R15A, PPP1R9A, RGS2, RNF170, S100A12, S100A4, S100A8, SHISAL2A, SLC1A7, SLC25A23, SLC39A14, SMIM8, SPICE1, THAP3, THAP9, VAMP3, VAMP8, WDR44, WDR89
Column: 12920_2020_808_MOESM5_ESM.xlsx-overlapping_2_cohorts-Unnamed_0
Caption: each were ranked by their presence on the 9 lists. The resulting list of 38**5**  Additional file 5. Discordant twins paired T-test 505 transcripts

Genes (298): ABCB5, ABCC3, ACAP3, ACOT7, ADA, ADORA3, AGRN, AHNAK, AHNAK2, AJAP1, AKR1C1, ANKRD11, ANXA2, ARHGAP22, ARMH2, ATAD3A, ATAD3B, ATAD3C, ATMIN, ATOH8, ATP5PB, AURKAIP1, B3GALT6, BACE2, BCORL1, BDH2, BEX2, BICD1, C12orf42, C18orf54, C19orf44, C1orf159, C1orf174, C2CD4D, CA11, CA6, CAMTA1, CAPN1, CAPRIN2, CASP6, CASP8, CCNC, CCNL2, CD72, CD79B, CDHR5, CDKN1C, CENATAC, CEP104, CEP57L1, CHCHD5, CHD5, CLCN2, CLDN8, CLIC1, CLPX, CLSTN1, CNNM2, COA8, COX15, CPA5, CPTP, CREB3L4, CRIP1, CRTAP, CRYL1, CSRNP2, CSTPP1, CTNNBIP1, CWC27, DAPK1, DCTD, DCTN5, DGCR6, DGCR6L, DNAJC11, DNAJC9, DUSP6, DVL1, EIF4EBP1, ELMO3, ELOVL6, ENO1, EPS15, EPS15L1, ERRFI1, ESPN, EXOC8, FAM162A, FAXDC2, FGD4, FKBP5, FLT3LG, FRY, GALE, GATA2, GK, GKAP1, GNB1, GP1BA, GPR137B, GPR153, GPR157, GPR174, GRK5, H6PD, HABP4, HES5, HHIPL1, HLA-DPB1, HLA-DQA1, HPS5, HSPD1, ICMT, IFI35, IGLL5, IL33R, IL5RA, INTS11, ISG15, ITGA3, JAG2, JAM3, JRKL, KALRN, KARS1, KCNAB2, KDM1A, KIAA0319, KLHL17, KLHL21, KLRC1, LGALSL, LIMA1, LRRC47, LRRC70, LRRC8B, LSM14A, LTBP1, LZIC, MAK16, MAP3K7CL, MAPK9, MBNL3, MCRS1, MED6, MEGF6, MIB2, MMEL1, MMP11, MMRN1, MORN1, MRPL14, MRPL49, MTHFD1L, MTMR4, MTURN, MXRA8, MYZAP, MZB1, NAA50, NADK, NCEH1, NDUFA1, NEK8, NELFCD, NKD2, NOC2L, NOL9, NPC2, NPHP4, NTN4, NUDT18, NUP155, PANK4, PARK7, PBX1, PCBD1, PCCB, PCDH9, PCLAF, PCSK2, PDZD4, PER3, PEX10, PGAM2, PHF13, PHLPP2, PIK3CD, PILRB, PLA2G4C, PLCH2, PLEKHG5, POLG2, PPIB, PPID, PPP1R9A, PRDM16, PRKAR2B, PRKCZ, PROSER1, PRR29, PRSS33, PRXL2B, PSAT1, PTCD1, PUSL1, PXYLP1, RACK1, RER1, RERE, RETREG1, REXO4, RGL1, RGS2, RINL, RNASET2, RNF170, RNF207, RPL22, RPL6, RXYLT1, S100A4, S100B, S1PR3, SAMSN1, SCAMP5, SCFD1, SCNN1D, SDF4, SDHAF2, SEC14L4, SEC23IP, SEL1L3, SELP, SEMA7A, SFMBT2, SKI, SLAIN1, SLBP, SLC1A3, SLC25A1, SLC25A33, SLC26A2, SLC2A5, SLC35E2B, SLC7A8, SMIM1, SMIM24, SMPD3, SPACA6, SPATA33, SPTA1, SRD5A3, SSU72, STK36, STOX1, SUPT16H, THAP3, THOP1, THSD1, TK2, TMEFF1, TMEM192, TMEM201, TMOD2, TNFRSF14, TNFRSF18, TNFRSF25, TNFRSF4, TNFRSF9, TNFSF13B, TP73, TPCN1, TPRG1L, TSEN15, TTC21A, TTLL9, TYRO3, UBE2J2, UNC13A, URB2, VAMP3, VCF1, VPS50, WASHC1, WDR44, WDR97, WHR1, WRAP73, ZBTB48, ZNF25, ZNF362, ZNF365, ZNF512B, ZNF613, ZNF845, ZRANB1
Column: 12920_2020_808_MOESM2_ESM.xlsx-ComparTop100-Alpha_Sort-Unnamed_1; 12920_2020_808_MOESM2_ESM.xlsx-ComparTop100-Alpha_Sort-Unnamed_17; 12920_2020_808_MOESM2_ESM.xlsx-Sort_by_Rank_Top100-Unnamed_1
Caption: fully eliminate potential type I error because these are not completely independent methods (Fig. **2**)  Additional file 2. Transcript IDs by 9 DEG methods for case/control study

Genes (365): AASS, ABCB5, ABCD4, ABHD6, ACP2, ACSF3, ADCK5, AGK, ALDH3B1, ALG10B, ALKBH2, ALKBH6, ANAPC11, ANAPC15, ANKHD1, ANKIB1, ANKRD28, AP1AR, AP3S2, APBB3, ARHGAP10, ASB1, ASPSCR1, ASRGL1, ATP2B2, ATP6V0E2, ATP6V1H, ATPSCKMT, AURKAIP1, BAX, BCAS3, BORCS8-MEF2B, BRD3OS, C11orf98, C12orf75, C3, CACFD1, CACTIN, CAPN3, CASZ1, CBR1, CCDC136, CCDC142, CCDC180, CCNC, CD1C, CD72, CDK14, CEBPG, CERS4, CHCHD5, CHMP3, CHN2, CISD1, CLASRP, CLMN, CLYBL, COPS9, CORO1C, CPM, CPNE3, CPSF3, CPTP, CREB3L4, CRY2, CSNK1E, CXXC5, DARS1, DCTN2, DDHD1, DDX31, DDX3X, DDX49, DENND4B, DGCR6L, DGKZ, DGLUCY, DHX40, DLD, DMXL1, DNAJC10, DNASE1L1, DTNB, EBF1, EFCAB13, EHMT1, EID3, EIF2S1, EIF3E, EIF4B, EIF4EBP1, EML2, EPHA1, EPHA4, ERCC1, ERCC6L2, ERLIN2, ETFA, ETFB, FADS3, FAM24B, FANCC, FAS, FASLG, FBXL12, FBXL16, FGD4, FHIT, FKBP11, GAB3, GABPB1, GAK, GALE, GALK1, GALK2, GATAD2A, GCLC, GCNT2, GCOM1, GGA1, GNPAT, GOLGA1, GRK4, GSE1, GSN, GTF2H1, GTF2H5, GTF3C5, HAGHL, HCFC1R1, HDLBP, HECTD2, HEXB, HMGCL, HUS1B, IAH1, IDH3G, IDS, IFI35, IFT140, IGF2BP2, IL4I1, ILF3, INPP4B, INTS14, INVS, IQGAP2, ITGA3, ITPA, ITPRIPL1, JAG2, KCTD10, KDM5A, KDSR, KHDC4, KIDINS220, KLF11, KLHDC2, KTN1, LAMTOR2, LARP7, LDAF1, LIMA1, LMBR1, LMNB1, MAP3K6, MAPRE2, MCCC1, MCM7, MED31, METTL25B, METTL5, MICOS10, MMP11, MPDU1, MPHOSPH10, MRPL14, MRPL38, MRPL4, MRPL46, MRPS11, MTA1, MTERF1, MTRR, MTUS1, MYB, MYO19, NAA16, NARF, NASP, NBEAL1, NCAPD3, NCK1, NCOA7, NELFCD, NISCH, NIT2, NOL11, NPEPPS, NR1D2, NRDE2, NSG1, NSMF, NTHL1, NUDT18, NVL, NXT1, OARD1, OAT, P2RX7, PAM, PAQR3, PARK7, PARP12, PDE6D, PDIA4, PDZD4, PEX12, PEX19, PGAP3, PHKG1, PIGN, PIGQ, PKNOX1, PKP4, PLEKHG1, PLEKHM2, PNKP, POGZ, POLD3, POLR1D, POLR2H, PPFIA1, PPM1L, PPP1R9A, PPP2R2A, PRAF2, PRCP, PRELID3B, PRKCE, PRKD2, PRMT7, PSMD10, PSMG1, PSPN, PTCD3, PTCH1, PTMA, PTPN23, PTRHD1, PYM1, PYROXD1, QTRT1, RAB31, RABL2B, RBMX, RBPJ, RCBTB2, RETREG2, REV3L, RGMB, RHEB, RHOT2, RIC3, RMDN3, RNF20, RNLS, RPL12, RRP12, RXYLT1, SAC3D1, SAMM50, SEC13, SEC31A, SEC61G, SEC63, SERGEF, SFXN2, SH3RF1, SH3TC1, SIRAL1, SLC16A10, SLC20A2, SLC22A23, SLC25A36, SLC25A42, SLC25A43, SLC25A45, SLC27A1, SLC39A3, SLC75A1, SLC7A7, SLC7A8, SLK, SMG9, SMNDC1, SMUG1, SP110, SPACA6, SPTLC2, SRRM2, SSR3, ST13, STAM2, STK36, STUB1, SUMO2, SUPT20H, SYN2, TAPBPL, TCHP, TEX22, TG, TIMM44, TIMM50, TMED1, TMEM116, TMEM185A, TMEM254, TNKS, TNPO1, TNRC6B, TOM1L2, TPPP3, TRIM46, TSEN15, TUFM, UBE2J2, UHRF2, UNC45A, USP35, VARS1, VEZT, VIRMA, VPS11, VPS26A, WDFY4, WDR74, WDR97, WRAP53, XPNPEP3, XRCC4, YBEY, YEATS4, YWHAE, ZDHHC17, ZFP62, ZNF133, ZNF263, ZNF296, ZNF473, ZNF513, ZNF561, ZNF568, ZNF580, ZNF613, ZNF621, ZNF638, ZNF706, ZNF775, ZNF780A, ZNF787, ZNF83, ZRANB1, ZSWIM7
Column: 12920_2020_808_MOESM6_ESM.xlsx-Case_Control_T_p_01_fc1_5_524g-Unnamed_8
Caption: value (< 0.01, uncorrected) filtering approach that has proven useful in prior biomarker studies [**6**]  Additional file 6. Discordance DEG correlation

Genes (329): AASDH, ACOX3, ACP2, ADAT2, ADD1, ADIPOR2, AGO3, AK2, ALDH16A1, ALKBH6, ANAPC5, ANKRD13C, ANKRD36B, AP2A2, APPL2, ARFRP1, ARHGAP26, ARHGAP45, ARHGAP9, ARIH2, ARL16, ARPC1A, ASB2, ASPSCR1, ATG16L2, ATG3, ATP1A1, ATP6AP1, ATP6AP2, BBS2, BCL7B, BECN1, BLK, BRD9, BTD, CALCOCO2, CALML4, CAPN10, CARM1, CBFA2T2, CCDC107, CCDC14, CCDC93, CCM2, CDC123, CENPL, CEP170, CEP63, CERS5, CGRRF1, CHD2, CHD4, CIAPIN1, CLASRP, CLDND1, CLEC10A, CLPTM1, CLPTM1L, CLYBL, CMC1, CMTR2, CNDP2, CNOT2, COA5, COL1A1, COPB2, COPE, COX16, CPNE5, CS, CTDSPL2, CTNNA1, CUL3, DAP3, DCAF8, DDI2, DDX3Y, DDX42, DELE1, DENND3, DENND6A, DERA, DHRS9, DHX36, DNAJB6, DNAJC19, DPM1, ECH1, EDEM1, EIF5, ELK1, ELP5, EME2, ERBIN, ERCC6L2, ERGIC3, EXOC4, FAM13A, FAM13B, FAM174C, FAM219B, FAM53B, FASTKD3, FAXDC2, FNIP2, FOXJ3, FUZ, GAK, GALE, GALT, GCDH, GET1, GIT1, GMFG, GNG2, GOLGA5, GON4L, GRB2, GSK3A, GSK3B, GTF2H1, HCK, HDLBP, HELZ, HMGA1, HNRNPR, HSPBAP1, HYOU1, IARS1, IDH3A, IDS, IFT52, IGF1R, ING4, INO80E, INTS9, IQGAP2, IRF2BP1, IST1, ITCH, ITPRIP, JADE2, KDELR1, KDM8, KIAA0232, KIAA0319L, KLHL14, KMT5B, KNSTRN, KPNA2, KRI1, LEF1, LPP, LZTS2, MACROH2A1, MAGOH, MAP2K2, MARK3, MED15, MED28, MED7, MICU1, MOGS, MON1A, MON2, MOSMO, MRTFB, MTOR, MVB12A, MYG1, NAA25, NAGK, NCOR1, NEK3, NFYC, NIFK, NISCH, NLRP1, NME4, NNT, NOAZFP, NOTCH1, NSUN5, NUDT22, NUP155, OGFOD2, OSBPL7, OTUD5, PARP8, PARVG, PCMT1, PCMTD2, PCNX2, PDE7A, PDK3, PELI3, PEPD, PEX16, PEX19, PHB2, PHKB, PIGG, PIK3CB, PIP4K2B, PLA2G6, PLAA, PLAGL1, PLCL2, POGZ, POLR2M, POT1, POU2F1, PPOX, PPP1R7, PPP2R2A, PPP4R1, PREB, PRKRA, PSMC6, PSMD12, PSMD8, PSME3, PTGS1, PTPN12, PUS1, RANBP3, RAP1B, RAPGEF1, RARS2, RBM34, RBM39, RGCC, RIC8A, RNF31, RNF38, RNPC3, RO60, RPL9, SATB1, SCAPER, SCFD1, SCML4, SEPSECS, SF3B2, SGSM2, SGSM3, SHARPIN, SIRPB1, SIRT2, SKAP2, SLAIN1, SLC11A2, SLC19A1, SLC25A40, SLC38A9, SLC43A1, SLC8B1, SMG6, SMIM29, SMIM5, SMYD3, SNRPG, SPECC1L, SRP14, ST3GAL6, STAM2, STK11, SUGP2, SUPT20H, SZRD1, TACC3, TAF2, TBC1D17, TCF25, TENT2, TESPA1, THBS3, TMBIM1, TMEM11, TMEM14A, TMEM164, TMEM165, TMEM208, TMEM260, TMEM39B, TMUB1, TNRC6C, TPI1, TPRKB, TRA2A, TRAF3IP3, TRAPPC10, TRAPPC12, TRAPPC9, TRIB1, TRIM14, TRMT112, TSPAN32, TTLL3, TUBE1, UBE2J2, UBE3C, UBN1, UBR3, UNG, UPF3A, UQCRB, URM1, VAV1, VEGFA, VGLL4, VPS37A, VPS41, VTI1B, WARS1, WARS2, WDR45B, WHR1, WTAP, ZBTB1, ZDHHC20, ZDHHC5, ZNF2, ZNF322, ZNF551, ZNF646, ZNF687, ZNF747, ZNF776
Column: 12920_2020_808_MOESM7_ESM.xlsx-ADHD_Discordant_Paired_T_505-Unnamed_7; 12920_2020_808_MOESM7_ESM.xlsx-Twins_505_by_patient-Unnamed_97; 12920_2020_808_MOESM7_ESM.xlsx-Twins_505_by_patient-Unnamed_132; 12920_2020_808_MOESM8_ESM.xlsx-Sheet1-Unnamed_2
Caption: (< 0.01, uncorrected) filtering approach that has proven useful in prior biomarker studies [66, 6**7**]  Additional file 7. Detailed methods

Genes (54): ACP2, ALDH3B1, ALKBH6, ANAPC15, ANKRD28, AP1AR, AP3S2, ARHGAP10, ASB1, ASPSCR1, ATP6V1H, CAPN3, CERS4, CLYBL, CPNE3, DDX3X, DDX49, DENND4B, DHX40, DNAJC10, EIF3E, ERCC6L2, GAK, GALE, GOLGA1, GTF2H1, HDLBP, IDH3G, IDS, IFT140, IQGAP2, ITPRIPL1, KDM5A, MED31, NAA16, NUDT18, PARP12, PDE6D, PHKG1, POLR1D, PPP1R9A, PSMD10, PTPN23, RNF20, RPL12, SMG9, STAM2, STK36, TNRC6B, TRIM46, UBE2J2, VPS11, VPS26A, WDR74
Column: 12920_2020_808_MOESM7_ESM.xlsx-ADHD_Discordant_Paired_T_505-Unnamed_9
Caption: (< 0.01, uncorrected) filtering approach that has proven useful in prior biomarker studies [66, 6**7**]  Additional file 7. Detailed methods

Genes (13): ACP2, ALKBH6, ASPSCR1, CLYBL, ERCC6L2, GAK, GALE, GTF2H1, HDLBP, IDS, IQGAP2, STAM2, UBE2J2
Column: 12920_2020_808_MOESM7_ESM.xlsx-Match_to_Case_Control-Unnamed_7; 12920_2020_808_MOESM7_ESM.xlsx-Match_to_Case_Control-Unnamed_9
Caption: (< 0.01, uncorrected) filtering approach that has proven useful in prior biomarker studies [66, 6**7**]  Additional file 7. Detailed methods

Paper: PMC7594430
